Paper: PMC12621795
Gene lists read by software from the paper's tables and supplementary files (Rummagene). Names were converted to human gene symbols, whatever the organism studied; row order is not kept.

Column: nihpp-2025.09.30.674088v1.nxml-Table_1-Protein-coding_Gene
Genes (10): CDKN2B, PITX2, DIO3, DEPDC7, MECOM, BHLHE41, FBLN1, L1TD1, SSPN, OLFM4
